Paper: PMC5121091
Gene lists read by software from the paper's tables and supplementary files (Rummagene). Names were converted to human gene symbols, whatever the organism studied; row order is not kept.

Column: v1.xml-Table_2-Unnamed_0
Genes (8): ATOH7, CHEK2, ELOVL5, GAS7, SALL1, SRBD1, TLR4, TMCO1
